Paper: PMC7193448
Source: Rummagene, which extracts columns of genes from supplementary tables. Genes are given as human symbols even where the study used another organism, and not in the table's order.

Column: main.nxml--Gene
Genes (6): ABCC4, SLC22A8, SLC22A11, ABCG2, SLC17A1, SLC17A3

Column: main.nxml--Common_name
Genes (7): SLC22A12, SLC22A6, SLC17A1, ABCG2, ABCC4, SLC17A3, SLC22A8
